Paper: PMC10087516 (part 2 of 2)
Gene lists read by software from the paper's tables and supplementary files (Rummagene). Names were converted to human gene symbols, whatever the organism studied; row order is not kept.

Column: ALL-78-522-s002.xlsx-E2-Unnamed_11
Caption: <0.05 and log2 (foldchange) greater than 1 or less than −1) (Figure 1A, Table **E1**)  Tables E1–E4  Click here for additional data file
Genes (1604): TSLIG1, PPP1R13L, ELF3, ZBTB7A, ALDOA, SHB, RASAL1, BTBD2, TSPYL4, ZMAT5, MPND, SNAP23, TFDP1, KATNAL1, POT1, ARL2, CD180, SAMHD1, DHRS3, RABGAP1L, PLEKHH3, LRFN4, SSH3, STAP2, FZD5, EPHA1, LGALS3BP, CDIPT, BACH2, MAD2L1, HMGB1, TTK, CD38, SLC6A8, HMGN1, NDUFAF7, ANKRD26, CSTB, LMAN2, DTX2, OIP5, BCR, CLUH, ASPM, LRP5, MIX23, FUT6, COMT, CEBPB, MTERF4, SPRED2, IER3, LPP, SREBF1, CARD14, PPP3CB, DUSP7, DNM2, CARD9, NHERF1, ASGR2, GJC1, RILP, RPS6KB2, GPR157, SH2D3A, EPHA2, TRAFD1, PTPRF, RBP1, MID1IP1, SBNO2, ASRGL1, ABR, TTLL12, ZNF629, ZNF544, VSIG10L, RTKN2, OSGIN1, NEIL1, WDR45B, ARHGEF37, GBP1, CITED2, PALS2, HTR3A, TRIB1, BAG3, GAA, TSPAN6, PHLDA2, KLC3, SLC25A14, FGFR3, MIEF2, BCL6, KIF18B, FAM216A, DEAF1, CKAP4, IRAK2, FAM133B, BSG, SDCBP2, LRR1, MAB21L4, YIF1B, APOLD1, TRMT44, AGPAT2, PRPSAP2, ZC3H12D, MT-ND2, DACT2, ARHGEF26, RBBP7, PVALB, ZDHHC12, NCAPH, EPHB3, NUP43, TBC1D2, HAUS1, CLDN4, SH3GL1, LAMB3, PARP11, RNF222, LBR, B4GALT2, NAP1L2, PRX, YEATS2, STMN1, P4HB, DLG3, CISD3, CELSR1, RNH1, SLC20A1, SFN, MGST1, CCDC85C, CDC42EP5, RNF223, RASD1, CDK18, PPDPF, DSCC1, UBR7, SLC35B4, KIAA0513, SPAG5, KIF2C, KNSTRN, SCARB1, ZNF682, CA8, CRYBG2, CYP2C18, JAG1, CD80, NGDN, WIPI2, BAHCC1, SLC2A5, CPXM1, AKAP5, MYO1C, CLEC2D, APOM, CEP57, IQCB1, ZNF732, PIAS2, ZNRF3, ZBTB7B, DMC1, FBXO2, RGS5, RGS12, PELI3, KCTD5, FAM241A, SLC2A1, MBOAT7, NDUFAF6, UBA2, ARHGAP11A, CTNNBIP1, SMIM5, PTK6, EVPL, STAC3, MEX3D, TP53INP2, CASP2, CAMSAP1, SQSTM1, E2F1, OSBPL2, PERM1, SLC7A6, PM20D2, GNA15, ZNF761, CDC42EP1, RUFY4, SNCG, ZCCHC9, NOMO2, NAA60, TYMP, LRATD1, TRPM4, KHDC1, ALDH1A3, YAF2, TASOR2, C1QA, EED, SKA1, TMPRSS2, RRM2B, BICD1, AHDC1, NEMP1, TOM1, LHFPL2, NUCB1, RBM17, CYP4F22, ALDH3B1, TYROBP, SLC4A11, CHEK1, CYP2E1, PBK, C5orf34, DCAF12, IFFO2, WNT10A, DEF8, PLEKHN1, PCMTD2, PPP1R3C, KEAP1, MARCHF2, RAD18, RHBDL2, CAMP, ALDH1A1, AICDA, HEMGN, KIF11, CST3, NLK, HBB, SDF4, ATG7, PRKD3, TSPO, MSI2, HSPA6, GTF2H2, RRAD, NFIC, PLEKHA2, NONO, VPS37B, TMCO4, RABGGTA, CYP4B1, TBC1D1, SOX21, RFC3, NASP, CTTN, OVOL1, CNTLN, ZNF608, ZNF730, SRD5A1, ZKSCAN7, JUP, DEPDC1B, MCM6, TMC4, EPS8L2, GTF2F1, INPP5B, CHRAC1, DYNLT2, GAS2L1, FOXO3, YIPF3, NCAPD2, PLA2G4D, TENT5B, SACK1E, IDO1, FLVCR1, MAP2K2, WDR76, CMPK2, ESPN, SYT17, CDV3, TAS2R14, RGS13, APOL1, SPINT1, MKI67, IER5, TAF9, RMP64, VASN, TBC1D25, SERPINA9, PRMT2IP, CYB561, MT-ATP6, EPN2, GKAP1, MAPDA, NOP56, TRIM29, MTA3, TBC1D9B, SPTSSB, SOWAHD, PPFIA3, LIN9, LYNX1, MTRF1, SLC8B1, ANKRD49, PHYHD1, ZNF22, ITGB4, CEP128, TERT, PPP1R15A, TBX1, ZBTB42, SKAP2, TRIM59, MGAT1, SLX1B, BIK, ROR2, GTSE1, CENPK, REPS2, CAMSAP3, CDCA2, DAB2IP, MRPS31, MARK2, INAVA, UBE2J1, EIF4G1, ZNF738, EEF1E1, PLEKHF1, GRINA, BDKRB2, AURKA, HK2, DOCK6, STAP1, BSPRY, MEF2C, PEDS1, MAPK7, AGBL3, PLAUR, GADD45A, ETV4, GALNT2, ARHGAP1, AGFG2, TIMM8A, GTF3C1, POLH, RAB40C, ID1, XDH, SLC43A2, MIS12, IL20RA, LRPAP1, ZFYVE1, HDIP1, LMNA, SNRPF, SIK1, ZNF93, BAG2, XKR6, SLC45A4, KLHL23, SLC25A40, DUT, ZNF90, UCK2, IGSF21, BLVRB, AIM2, LLGL1, SLC4A3, EXOSC3, PCYOX1L, RHBDD2, SPPL3, IFI27, RHOD, HERC4, SERTAD3, CENPN, LLPH, NEK9, DVL1, REEP6, TMEM250, RAP1B, CKAP5, SACK1H, C2orf68, AAMP, DEFB4A, LMO2, LZTS2, IRAG2, RAPGEFL1, BCAR3, C10orf88, SKA3, AP1S2, FAM184A, RNFT2, WNT5B, FOXN1, ARL11, HMGN2, TSKU, MT-ND4, PSCA, NTN1, HELLS, ZFAND4, YBX3, FBXL16, MIXL1, MAGED2, TTPAL, G6PD, CDCA5, LIG4, TDP2, C2orf42, SLC61A1, CCL28, TLE5, ASB13, CXCL5, TFCP2L1, POLE2, SLC27A4, SYCE2, CUZD1, KCTD7, PYGB, RAB39B, SMYD3, OBI1, HDAC5, AURKB, PER1, EPHB4, LYRM1, TEX30, OAS3, GCSAM, PKP3, XPO1, KCNJ12, MS4A1, ZNF660, HNRNPA3, RAI1, FNDC10, PLD2, CD22, MAP2K5, TST, LMNB1, PARPBP, TIGD1, DNMT3B, ARHGEF10L, RIN1, TRIM35, MXD1, MROH6, MGAT4B, DNA2, ACADS, THEM6, OGDH, CLDN7, TRIB2, SPDL1, PYCARD, PHF10, EYA3, HSPA14, FBXO43, MTMR12, GTF2H2C, DAPL1, MVK, LGALS7, MMP14, CNFN, TTC22, JUN, CADM4, IQSEC2, FTH1, GPT2, MINK1, MTHFD2, ADAP1, DBP, SPC25, CCDC122, PARD6B, RHOQ, SLC24A4, PPIH, UIMC1, DHRS11, RBBP8, BUB3, LOC102724594, SEMA3F, RTL8A, MTF2, MT-ND5, KCNQ5, PGD, FBXW7, PPP1R3D, SSBP2, TCL1A, HNRNPA1, DUS4L, NOP58, POLR2D, TIPIN, CSRNP1, WBP2, ESCO2, LSS, TIGD5, VWA1, MRFAP1L1, CEP41, EME1, ASCC2, PLXNB2, LENG9, DET1, MICOS10, OPLAH, RIC8B, CHPF, ZNF594, NHSL1, RUMY4, EXOSC2, EGR2, RAB25, HERC5, WEE1, SLC43A1, BUB1, TRPV4, TENT5A, ZNF254, MUL1, SRD5A3, ODC1, TM7SF2, SRPX2, TPX2, TMEM238, SYTL2, ADAMTSL5, TMEM51, SRGAP2C, LDOC1, SCNN1B, TRNT1, KRT6C, PRR11, HS2ST1, MCOLN1, BICDL2, GAS6, SGTA, ZNF324, DBF4, BARD1, CES2, RDM1, PGBD5, NLRP4, UBP1, CEP135, E2F8, CDKN3, LENG1, PLEKHM1, TAF1D, EPS15, FOSL2, REXO5, FBXO5, ZNF467, KRT78, MME, SMIM20, ITPKC, CYFIP1, ATOSB, PITX1, SEC61A1, TAP1, C15orf62, TDRKH, BCL7A, CCDC18, SUOX, NHSL3, CCAR1, PLCD3, OR2I1, TMEM132A, GSTP1, MUC1, RLN2, NCCRP1, RCBTB1, GPC1, SLC41A1, TBC1D8, CKAP2L, GINS1, ACOX3, MMD, BRIP1, PDXK, ZPBP2, RHOV, TMEM54, AR, CORO2A, PRKCSH, GGT6, PUSL1, PINK1, MTFR2, PSEN2, PTPN18, CCDC117, KLHL6, CRB3, MAST2, CNKSR1, VRK1, FOXK2, EPM2A, GRTP1, NEIL3, CENPE, PPHLN1, CXCL10, ADCY9, MAP4K4, BTD, PAK4, GLTP, SLFN13, CCDC59, C1orf210, NUGGC, ALDH1L1, CEBPA, GEN1, SOD2, BAD, GIPC1, DDRGK1, COL6A2, SLC15A4, SUGCT, CDC42EP2, GCFC2, SRSF10, CUEDC1, LAT2, DUOX1, FEN1, TTC9, RRBP1, PLD3, PHETA1, SPINT2, RPRD1B, APOBEC3H, SLC9A1, DMTN, EXOG, ATP13A2, ETAA1, ATL1, LY6E, MT-CO2, GMNN, ZNF75A, MCM10, GATC, NUDT8, EFCAB5, KIF4A, HACL2, MTERF3, SS18L2, PLCB3, MT-ATP8, SSBP1, STX7, SLC6A16, AP2A1, PMS2, PUS10, EMD, KRT5, HS6ST1, SNRPD1, PCSK9, FAM111B, EFHD2, BRI3BP, BIRC2, PCGF6, CCNB2, CXCL11, ADA, RAD17, DEFB1, MAP3K6, PIP4K2A, SPTBN2, H2AZ1, TOE1, RAD51C, C1QC, TNIP1, TMEM125, KCNMB4, NR3C2, TMEM243, KLHDC8B, NECTIN2, POLR3G, ACKR4, PTTG1, CWC15, SIRT5, KIF15, GNPTG, MT1X, PPP1R13B, MYO1D, MRPS27, CDC6, RBM15B, DPY19L2, POU2AF1, CSTF3, EIF4EBP1, SIL1, CD151, CTDP1, HLA-DQB1, TMEM156, BNIPL, ZSCAN30, TMSB15A, NFYB, GLUD2, HDLBP, SERPINA1, FAM174A, RREB1, FANCA, HJURP, SEC14L1, PPARD, QSOX1, HMGB2, ANP32E, MAPKAPK2, ESRP2, ERBB2, NR1D1, CBX3, SNRPA1, DDIT4, MATR3, RFC4, DGCR2, KIN, POU4F1, CCR1, SLC1A5, TRIP13, PRIMPOL, EFS, PCID2, DEPDC1, GFOD2, WDR5B, THAP4, EEF2KMT, LUC7L3, ISOC2, SLC25A10, BASP1, RNF187, PRSS8, RXRA, PHTF2, TMEM79, GINS2, KIF14, MLPH, CASZ1, TLR2, POLG2, CDC45, PIP5K1C, MND1, TPRG1, COX11, RRAS2, NDC1, NGLY1, CAMK2B, CIP2A, IGSF9, TRAF3IP2, SLC9B2, DDR1, DSN1, TMEM134, TEAD3, ZBED1, UBAC1, C15orf40, LAD1, SLC35C1, UBXN6, FUT2, SLC10A3, TOP2A, CFAP251, SLC4A8, MLH1, MT-ND3, ZMYND15, HSPA1B, TIFA, RUMY3, ABLIM2, ECI1, CYB5R1, PWWP2B, PPP1CC, CACFD1, HAUS8, FAM3D, KNL1, TGIF1, CAPZA1, TOLLIP, RACGAP1, MYH14, NUAK2, TSPAN17, SLC16A5, SERPINB11, NR1H2, KIFC1, FRMPD3, ATP7B, JUNB, FBXW5, LLGL2, DONSON, NCK2, POR, PDLIM4, KCNMB3, NEK2, ANKS1A, TSEN34, SCNN1A, HMOX1, NPFFR1, CBLL1, CCDC88A, COPS5, STIM2, FAM76B, HDAC11, ORC1, SERPINB1, CYP3A5, MICALL1, SLC49A3, FBXW9, TLCD4, GOLGA2, ZC3H8, FNTA, PAG1, ZFP62, LRRC8A, RAD51B, EPHX3, CDC25A, MBD4, RHBDF1, SERPINF2, COX15, RFXAP, DCK, ARHGEF16, BTBD6, CCNB1, ASPG, JMJD8, KIF18A, TRIM47, MT-ND1, RARA, C1QB, CXCL2, ADRB2, POC5, DNAJC10, KCNN3, ZNF827, ZWINT, MRS2, MYEF2, MAP3K7CL, ASB3, UBE2C, SMC4, SLBP, RFTN1, ZBTB26, NPLOC4, GALE, SPRYD3, FANCI, ATF7IP2, SPC24, RAB40B, KCNJ18, MT-CO3, CELSR2, OSBP2, GRN, ZNG1B, SGPP1, SHCBP1, PLCD1, LYPD3, NSL1, EYA4, DEGS2, CCDC138, CHAC2, TGM1, PKP1, SNRNP48, FBXO33, EXOSC8, TMEM102, WDR54, CPAP, MT-CYB, LRP10, S100PBP, VCPKMT, RNF34, ESRRA, TINCR, KRT13, TMPRSS13, PPL, SETDB2, HNRNPA2B1, GALNT12, LRFN3, AHNAK2, ADARB2, PSIP1, DBF4B, PHLDA1, ZNG1F, MUC4, FAM3C, MACROD1, PEPD, IFIH1, KIF13B, CCNE2, TIMELESS, MT-CO1, RUMY1, RBM48, MAX, GEMIN6, RAD21, NOD2, CDCA3, FSCN1, RARG, KDELR1, LSM8, P4HA2, MFN2, EID2, TMEM126B, CDCA7, EFR3B, SCLT1, C6orf47, ST14, E2F7, SCAP, HCAR3, HNRNPA1L2, PCBP1, MTHFD2L, TBX6, DNAJC5, PGAP3, CEBPD, BAIAP2, ZNF85, GLUL, CNP, NAMPT, TDG, PITPNC1, IL17RC, PIF1, SESN2, PPP2R2B, CDC27, IQCE, MAP7D1, THEM4, CLIC3, DEK, MINDY1, AGAP3, TJP3, PEX14, SCRIB, CASKIN2, NOTCH3, ORC6, GPR108, MSH6, STAT3, SNX33, CLIC4, SLC30A4, BOK, KIF23, DBN1, CALML3, RRM2, ME2, CITED4, GNB2, CHAC1, S100A11, SYNGR2, TBXAS1, UBN1, PLK4, MSH2, VPS37C, FKBP8, CNOT2, NDC80, SLC25A23, SPRY2, PNRC2, BLOC1S6, VNN2, DLGAP5, TMEM263, ITPK1, PRSS27, UTP14A, ACTN4, LSM6, UGT8, CBFB, ZNF768, FANCD2, DNAJB12, RBBP4, FZD1, ARHGEF19, PDCD4, MAPKAPK3, CENPF, RNGTT, STAT1, TMPO, UHRF2, CDCA8, SRC, STUB1, CMSS1, GSTA1, AMBRA1, NCS1, CAPN1, RBMX, CALHM2, SERP2, TRIOBP, C21orf58, EXOSC7, RFC5, TRA2B, CHID1, GPATCH4, TP53I11, CPSF3, PSKH1, NUP37, DNASE1L2, CLPTM1, ZFP36, APOL6, FASN, FKBP3, TCTA, GPX1, AGPAT3, HSPB1, NIBAN2, FDXR, CYSRT1, CPTP, RPAP3, SYBU, MCTP2, HS3ST1, EAF2, NLRX1, VEZF1, PRICKLE3, TICAM1, COXFA4L2, IRAK1, TSPYL5, GNA13, EMILIN2, PLEKHM2, CLDN3, PPIE, SASS6, RBBP8NL, PLXNA1, CRIP3, ASF1B, DPYD, REEP4, HMCES, SRSF1, RUMY2, SMARCC1, RASSF6, FBXL19, HK1, SACK1G, RAB36, WDHD1, MOSPD3, SGO1, CEP55, ARHGAP23, TNFAIP2, ZNF219, MAPK3, SEMA4B, TRIP10, EMC10, DUSP1, ODF2, ADAM15, DHX15, ZKSCAN5, IFIT3, KRT76, CEP78, ARSD, MUC20, RBM47, BPNT1, KLHL21, SCAMP2, RASGRP3, GSDMA, RPS6KA4, MOB1A, KLHL14, METRNL, SOCS4, TSPAN4, MAPK13, LGALS3, NSRP1, SMO, IQANK1, TECR, E2F5, FRA10AC1, VPS51, EPS8L1, AGRN, PARP1, PAICS, CTPS2, PPP2R3C, YIF1A, PHF6, ARHGAP44, IRX3, AMZ2, NAPRT, IP6K1, ZSWIM4, RNF208, ABHD4, CENPA, EZH2, SYT11, S100A16, PEX10, CAMKK1, TBC1D4, NSD2, IL34, KIF20A, PPP1R26, SDK1, ILDR2, MDK, EFNB1, TMEM131L, ZBED5, STARD10, RMI2, MALT1, FBP1, SKA2, LYPLAL1, PDGFD, F3, CDC42EP4, BRCA1, SERINC2, ZCCHC7, TNRC18, MANEAL, ARHGEF9, PSMC3IP, SYNGR1, NUP42, SSB, ALDH3B2, NMU, ZNF43, RAB3D, HMMR, FAM81A, TERF2, FAM107B, PCDH1, USP12, PRPF38A, TRAF7, RTN1, DDAH2, NUF2, UCHL1, MT-ND4L, VEZT, IDH1, RAD51AP1, ATP1A1, TMED8, SWAP70, CXCL9, CXCL8, ATP6AP1, RAB11FIP5, HSPA1A, TP53AIP1, BARX2, SLC15A3, KLF5, CALB2, HS1BP3, GPR160, C4orf46, QTMAN, EXO1, ARF1, ITGB3BP, XRCC2, NKX6-3, MEF2B, ATG4D, FERRY3, GLCCI1, EPN3, DHFR, MTSS2, PC, MCM3, CD72, NUP88, TMEM184A, ZER1, HRK, C18orf54, ANKRD65, CEP152, SUFU, CBLC, TPRG1L, HACD4, INSYN1, MGLL, RMND5B, CCDC69, BLM, ZBTB14, USP49, TMPRSS4, DYRK1B, C17orf75, ATG12, MELK, STAG3, TRIP6, RAD54L, SPHK1, ARL4D, ZNF408, CARD8, AP5B1, CKS2, CNOT12, MSLN, ZNF195, PARP3, CLSPN, SNX22, NUSAP1, ZNF710, GPR137C, ETHE1, CEP170B, SORBS3, NAGS, ADAMTSL4, HES1, SGO2, VAMP1, ADGRG1, TCF19, KCTD15, DUSP5, TP73, FASTKD3, CD53, B3GALT4, AKAP19, FOS, ANKRD9, ZNF750, TLE3, POLQ, CPLANE2, EDARADD, OLR1, ARHGAP19, PRDM15, CXCL3, MT2A, BDH1, ZFP64, NBL1, TEC, TOM1L2, SNX5, KIAA1586, NOL8, FCGBP, YIPF2, PXK, P2RX5, CD14, VSIG2, DOLPP1, CDC42BPG, N4BP1, MYBL1, GRB7, FGD6, RUSC1, PORCN, PHLDB3, HOMER3, NDRG1, GINS4, PTPDC1, PTPN2, AACS, VSIR, PTK2, RPA3, MYEOV, MAP2K3, ZNF382, PEMT, ZNF385A, BCAS1, ICA1L, CNOT9, PLEKHG3, MCM8, FFAR2, ERCC6L, NCAPG, DARS2, E2F2, B3GALT5, WFS1, KIFC3, GPAA1, CCNA2, POLR3K, DOK4, ANK3, CDK1, CEBPZOS, CLTB, PNPT1, EVI5L, ELL, KIF24, WNT4, GSN, LMTK3, CTSD, RPP30, SLC16A3, ZGRF1, KBTBD8, FBXO6, B3GNT8, PACSIN3, BCKDK, CENPL, GPALPP1, PSMA8, TAF11, ERI1, SPNS2, TRMT10A, MMS22L, KLHL42, CGGBP1, SECTM1, PCP4L1, MED7, EBF1, IPO5, PWWP2A, ENDOU, SLC37A1, GTF2IRD1, PCYT2, DNASE1, TMEM109, CHCHD7, HASPIN, AP3D1, CFAP58, FOXO4, POP1, PCNA, CENPO, PEG10, OR13A1, MAK16, SULT2B1, NINJ1, LSR, LAMA5, KDF1, NOL3, ARHGEF5, TMEM63B, HLA-DMB, EYA2, IRF2BPL, PROM2, RGMA, SP6, CCDC7, CENPI, TPD52L1, PHLDA3, TMEM120A, PCLAF, MT-ND6, AGTRAP, AFF2, CCDC120, RSAD2, ZNF367, MDFI, TRAPPC2, F12, IL1B, H2AZ2, GNA11, NCAPG2, ZNF185, RELA, HR, VAT1, C12orf75, WDPCP, UBE2T, POU2F3, PDZK1IP1, OAS2, TOX, FAM234A, ORMDL1, SLC66A2, ANP32B, CDK2, CAPN5, CDC7, RPH3AL, CALML5, SOX15, CXCR2, LSM14A, CRCT1, RAB1B, PTPRU, SDC1, NECTIN1, SAAL1, BUB1B, TYMS, SCIMP, S1PR2, PAOX, MAP10

Column: ALL-78-522.nxml--Genes
Caption: 56,872 filtered SNPs were employed for the eQTL analysis. Of these, a total of 6**4**  Effect of top cis and trans risk variants associated with DEGs in tonsilsHLA‐DQB1OSMIL‐1BMUC21MAPK3OLR1ADAP1CXCL2
Genes (17): CXCR2, CXCL3, CXCL11, DEFB4A, IL20RA, CXCL2, MUC20, CXCL9, CXCL5, MUC4, DEFB1, VSIG2, FOS, LGALS7, CXCL8, MUC1, IL1B

Column: ALL-78-522.nxml--Ensembl_gene_id
Genes (8): CXCL2, MAPK3, OSM, OLR1, ADAP1, MUC21, IL1B, HLA-DQB1

Column: ALL-78-522.nxml--Mapped_gene
Genes (6): OSM, MUC21, ADAP1, MAPK3, CXCL2, OLR1

Column: ALL-78-522-s003.xlsx-cisPassed-gene
Caption: Appendix S3  Click here for additional data file
Genes (51): DNAJC11, TSGA10, PDGFB, C1S, TMBIM4, MYOM1, HLA-DRB5, TPM2, VPS33B, PYGM, UGT2B17, CAMLG, LY6G5C, BORCS7, PAPSS1, PILRB, CHURC1, ZNF630, CPNE1, C1R, A2M, GET1, SETD9, DCTN5, GCSH, HLA-DQB2, RYR1, PILRA, PDPR, ZP3, NT5C3B, SAV1, ENO3, KRTCAP2, HSD17B12, TRIM4, SMDT1, IGFLR1, PM20D1, U2AF1L4, PMEL, HLA-DQB1, OSM, PPIL3, DNAJC15, SH3YL1, IFITM3, GBP3, ERAP2, KIRREL1, TYW1B

Column: ALL-78-522-s003.xlsx-transcPassed-gene
Caption: Appendix S3  Click here for additional data file
Genes (1365): LYPLA2, STOM, NRP2, RNASEH2C, PTPN21, STOX1, TMEM86A, SERPINH1, TBC1D30, STARD13, SIGLEC8, ATP5F1A, TCAP, CRELD1, PMPCA, PPP1CA, EGR1, NCF1, TMEM98, BOLA1, NOL6, LEPROT, MARCO, SBF1, MOXD1, YAP1, EDNRB, PMM1, UNC13D, PIANP, HSPG2, KREMEN1, RAB6B, EPHB2, RNF169, PTGS1, PTPRB, PDPR, S100A1, PXDC1, VGLL3, FAM149B1, CDKN2B, CHI3L1, DLX3, DYNLT1, C2CD3, ZNF251, PKNOX2, IFIT1, CCL24, SMAGP, COG6, SPRR2F, AVIL, GZMA, RORC, DNAAF5, NBPF15, POLR3H, FUT3, GRHL2, NCR3LG1, FZD4, IP6K1, DHX30, ACAD10, NLGN2, IRF1, TMEM182, MTRF1L, TRPV6, HBA1, PEBP4, CD33, THRA, BCL10, DENND10, ITGA8, H2AC11, ITSN1, MTG1, CEP89, ST3GAL3, POMT2, MPHOSPH9, CNPY2, SYTL2, TRIM46, AKIRIN2, CSNK1D, HBP1, RPL39L, EDC3, PLA2G7, ZBTB24, TNFAIP6, RNPEP, SLC40A1, TOMM40L, UPK1B, RAB34, EPDR1, FGD4, PER3, CLTB, LOC122539214, LAMA4, COL27A1, CD209, C11orf58, CD44, CHST8, LIMCH1, SCARF2, BTBD3, PLLP, BLTP2, CX3CR1, FOXE1, COL4A1, MPIG6B, DLL4, RPL8, PHLDB2, NEURL1B, EPPK1, FUT1, ZNF462, RP9, NUB1, PAPLN, SLC9A5, FCMR, NBPF11, KLHL11, ELP1, MARK3, NOL12, CXCL2, POU2F3, GOLM1, NSF, PCDHGC3, ZNF600, CHKB, ACTN1, ZNF699, FRG1, CFL2, CBS, NUAK1, SAMD1, DCAF10, TECPR1, ZFP28, ZNF784, GNPDA2, EPS8, M6PR, PRRG1, PLA2G2D, GCOM1, XCR1, CDIP1, CRABP2, ARMH1, EMC9, SLC22A17, CXCL5, NSUN5, SPRY1, KRT8, KPTN, ZNF814, GOLGA8Q, ARV1, H1-0, LRRN3, TUT1, SERPINB8, GOLGA4, GRB10, APOL2, SMPDL3A, CRMP1, DEGS1, DCPS, EHD2, RABGGTB, FAT2, TMEM41A, CTDNEP1, ACKR3, SLC9A9, PTGS2, CENATAC, ERP29, SERGEF, HLA-DPA1, COMMD3, CEBPZOS, ANKS3, ELK4, TSC22D2, PHF14, IKBKG, ASB16, IER2, UBXN6, ANXA5, TM7SF3, S1PR1, RNF10, LTBP4, FRY, COL15A1, SPMIP8, DAPK1, OSM, ZXDC, LYPLA1, MICOS10, IGFBP4, PBX4, SLC35E4, HCN3, MYOF, SULF2, SLC4A2, EIF5B, FBLN1, PCBP4, CRCT1, G0S2, EID2, SPDYE2, FXYD7, APP, SVIL, GPR176, PATJ, COL5A1, CD93, TAL1, OLFM1, C8orf58, ZBTB48, ZNHIT2, GCLC, TRMU, EXOSC6, CRAMP1, LIFR, DUSP3, EPB41L5, NDRG1, TLE2, GHITM, RBFOX2, S100A16, CCNK, SNX16, IL6, HHAT, TRIM16, TSPAN9, CIAPIN1, TACC1, TFF3, BAALC, BPNT2, TPSAB1, NIPSNAP3A, PTDSS1, SIX5, PSMC5, APLP2, ADAM17, NPIPB9, PKIB, RGPD8, WIPF1, ZNF548, PRR5L, GRIK5, ZNF749, TBC1D8, LAYN, MDM4, ZNF805, ANKRD33B, HNMT, DMAC1, PRSS23, LPAR2, TLL1, NBPF9, TOR2A, IDNK, AMY1C, NPIPB12, B2M, ZNF630, EPAS1, MS4A6A, CDPF1, BCL11A, TEDC2, TAF10, SNRPB, BTNL9, MLLT1, LOC389831, SPDYE5, HILPDA, DRC9, KCTD10, PNP, NPC1, WWC2, DHCR24, TEPSIN, CSNK1G2, SLC2A11, FLNC, RGS2, POLD4, PHLDB1, INTS2, LIME1, TRIR, FMOD, PLEKHG4, PDCD2L, SP110, TIPE1, WDR54, MPRIP, KATNAL2, TMEM222, PECAM1, LGALS3, CEP72, ZC3H12B, CDK2AP1, TMTC1, ITGB3BP, C20orf204, TSPYL2, SDF4, OLFML3, SUSD6, PMP22, LOC102724594, CST6, AHCYL1, ABHD12, BCL7C, MANBAL, DSE, MAPK8IP1, ARL4C, IFRD1, RPS24, IGSF3, DCN, APOBR, APC2, AMY1B, PRND, PTPRG, ECHDC1, SLC26A6, DPY19L2, METTL17, NPIPB15, BABAM1, GNB3, ARL14, TMEM200C, MUC15, FMO2, TM6SF1, NYNRIN, TMEM132C, FSTL1, FAN1, NFS1, SPRY2, LOC728743, TMEM176B, SPON2, C6orf120, CCHCR1, RPUSD1, PRSS36, MAFB, PRPF31, LRP3, UBL7, PHOSPHO1, CAVIN1, SNRNP35, CLEC7A, SYNJ1, PHACTR2, ARHGEF11, RYR1, FHIP1A, CXCL3, PMM2, PSTPIP2, PLEKHA1, IFITM1, ETV3, PAQR7, PLK2, HGF, TMEM97, ZNF623, OXSR1, MYO5B, CFAP97, FLYWCH2, TRAK2, DOC2B, GP1BA, MB21D2, EIF4E3, TNS1, CLDN11, SFRP2, GALT, SYNPO2, GJA1, RAD9B, C19orf53, DIAPH1, BTG2, PFKL, FLT4, MEP1A, ACADM, DUSP16, MALSU1, PGAP4, CHRNB4, MTUS1, SETD4, GBP3, FAM171A1, FKBP9, EIF2B5, OLR1, SUSD5, TMBIM6, PHKG2, SCIMP, DHRSX, RAI14, RAD52, ZNF785, GOLGA5, HEPH, TUSC2, DKK3, CDC42, ASAP2, MAP3K11, PTPRK, FABP5, HAVCR2, CPLANE2, LRFN3, NDUFB2, SDC3, SERINC2, GPNMB, ROBO4, EIF2B1, HLA-DQB2, ANAPC7, CLEC10A, ADAP1, SKI, DYNLT2, AGER, CYYR1, ESM1, ADCY7, UBAP1, GK5, C1S, FAM131B, RAB32, CAP2, MID1, HBB, GTF3C2, EIF5AL1, ANO10, LAMC2, PGK1, ECM1, SYTL1, TATDN2, RAB7B, DSP, ZMYND11, FOXN1, PPIL2, NCKAP1L, COPG2, CST7, TENM3, C1R, LGALS2, FOXO3B, DSG3, BAG1, NKG7, TGFB1, SERPINB2, ALG10, ITPKC, IRX3, CISH, HECTD1, PDPN, HINT2, SHFL, GBP1, A2M, FZR1, PLA2G4C, ZNF619, TARS3, GPN2, PAM, AKT1, MORC4, NCBP2AS2, DDR2, CHRD, ACKR2, RPS10, PDGFRB, PRRX1, DIPK2B, NKX3-1, CDC50B, STXBP6, STX18, SYT17, SUPT20H, CXCL8, PRELP, PTK7, CALCRL, NPC2, ZC3HC1, TBC1D14, ANGPTL2, IL1R2, SEC24B, GNAQ, CLDN1, FHL1, SCO1, GPC4, CEACAM4, ZNF74, ZNF80, AFAP1L1, GLTP, PPP1R3E, ZDHHC3, COL18A1, RINT1, IL34, NEXN, SELENOW, TC2N, FAT4, MFAP3, ESYT3, LOC102724560, BCAM, NUMBL, TMEM45A, MICALL2, ATG16L1, SETD9, EHF, TMEM167B, SPARC, CSF3R, IFT43, PHRF1, SPRN, NPRL2, CTU1, TGFB3, CMC1, TNFRSF21, FFAR2, BEGAIN, AGPAT3, PLAC8, PRRC2C, GEM, CUTA, ALDH3B1, PNN, SNX14, PDGFRL, ADA, WDR83, GSDMB, ARHGEF3, MRPS5, C1orf35, FGL2, RASGRP1, CFD, TENM2, VGLL4, C1orf198, KCNJ5, PDK3, HMBOX1, C1orf115, PEX2, SIGLEC7, KLF11, TMTC2, CNN3, MMP14, PARP2, SH3BGR, ACTN2, MPV17, ASAH1, PHKB, MROH8, GLCE, ENAH, MYOM1, SENP3, SDC2, AGMAT, FAM177B, PEF1, RBMX2, NELFCD, TFPI, MSRB3, TNNT3, CCM2, NDUFAF8, ZNF384, CYP4X1, LITAF, CTSH, B3GALNT2, ARRB1, SERPINF1, LCA5, TNXB, SPRR2B, TNPO3, LIMS2, RGS5, FOXJ3, KCNQ1, CD36, MRPL53, SERPINB7, FRMD6, CASQ1, TP53INP2, GASK1B, ARHGEF12, CHMP4A, FPR3, AK8, SAR1A, CTDSP1, SPRED1, PDGFRA, KDR, GGCX, ATP5MC2, SOX12, ELOVL7, TK2, COL12A1, ST3GAL4, HMGCL, C2CD5, GSDMC, LY6D, MEFV, EHBP1, RPS17, SULF1, ADGRL1, LPAR5, CSF1, WDFY1, PCNX4, DHRS9, FOXN3, TINAGL1, INO80, TLCD2, CPE, NFAM1, NOTCH3, AP1S1, MMP28, ACE, ATAT1, EXOC3, AFAP1, COL22A1, DAZAP1, KIRREL1, CALR, ARHGAP5, GIMAP8, PEX11G, GPAT3, PADI4, RABL2B, RND2, RAB11FIP1, ZNF696, SH3PXD2B, ZBTB10, SEMA4C, VIT, PRSS21, POLM, PSMD12, NME6, TPD52L1, ACER2, ANKMY1, EPHB6, NPAS2, PARL, ATRN, TTC9, SLFN12L, NFAT5, SPIC, ZNF692, MRPS30, LATS2, PAGR1, UNC13B, PANK2, IMPG2, NFYA, ZNF580, NRP1, PIK3IP1, KLHL2, PRAF2, TMED4, ARPIN, AMTN, TIMM8A, KMT5A, SULT1A2, C3, NFKBIA, CREG1, PUS1, AK5, WDR46, ATP6V0A2, TLE5, TRAPPC10, OSBPL1A, TNFSF10, ZNF316, SLCO2A1, AQP9, RABL2A, YY1AP1, OGN, RHEX, ZNF800, PTGES3, ATP1A2, ZNF862, FHDC1, CCNYL1, IMPA2, TRA2A, HINT1, SLC27A5, PTPRM, FIGN, ETFA, MNT, PSMB8, TANC1, DPH7, PYGM, SHANK3, STC2, NPIPB13, GEMIN5, ZBTB16, RASEF, MRPL46, IL15, CD8B2, TEX30, VEGFC, HNRNPA1L3, TENM4, C20orf96, CSNK2B, SUN1, PLEKHM2, PKP4, BTN3A2, ART4, PLAGL2, AAR2, TMEM40, ACTR1B, UXT, DCUN1D5, LAMB2, SCMH1, NUTM2D, LILRB3, P3H1, DNAAF9, UACA, SLC35B4, SCYL2, ANXA11, SKIC2, IFT70B, HOPX, GRHL3, XKRX, SLAMF8, KLRG2, ACVR1B, UBA7, SDCBP2, TMSB10, TMEM129, RHOD, NR2C2AP, ADCY3, TPM2, IL13RA1, PRKCZ, ITGB6, MTERF2, SMARCA1, FAM107A, DES, ZNF597, SCARB1, GALNT18, PRKRIP1, CD101, PBX1, DCTD, NCKAP5, NRSN2, EEF1E1, ZDHHC8, MCTS1, ADAM9, IYD, RAB24, LIMA1, HTRA1, ABCC9, NUFIP1, RSRC2, TMEM91, ZNF90, SHTN1, MACC1, APBA1, KCTD12, DNAJC30, DHRS7, PXMP2, TNFRSF10C, TBX19, ELOVL1, RPS7, NDUFB5, RNASEH1, CILP, CMYA5, ERI3, GLIPR2, CRYM, BAP1, MAPKAP1, LMNTD2, MCUR1, SPARCL1, ARFGEF1, CFH, ATP2A1, PLEKHJ1, PTPN12, F2R, NUTM2B, EXT2, SCYL1, SLC8B1, CASZ1, MVB12B, SRP19, SLC1A3, TSTD2, FBXL14, GIT1, PRKCH, GUCY1B1, POLR2C, TXNRD1, COL1A2, AXL, PLAGL1, RAB31, PRNP, COL3A1, PSMD1, TLR5, MCC, SLC16A5, BORCS6, CSTB, ZNF589, MELTF, STING1, LTO1, GKAP1, IL17A, APLNR, IL6ST, BAZ1B, RPL26, CLDN7, TMEM203, MAPK3, CIB2, RHOT2, SULT1B1, ANTXR1, CSTF2T, SMG6, OPTN, CSF1R, MMP12, CMPK2, TIAL1, ZNG1A, TMIGD2, BACE2, SLC25A27, PRR14L, KHDRBS2, DAAM2, CHRNA1, SLX1A, NLRP3, KIF1C, PCCA, SNRPF, GIPC1, RHOF, P2RY13, NPIPB4, ARVCF, CDC16, ORMDL3, DSG2, PLA2R1, RHPN1, HECTD3, PLAU, HNRNPU, NEB, CNTN2, PTGER2, NCOA7, LDLRAD3, LUC7L, CAPN6, CDH5, FBLIM1, AAMP, CRYGS, ENTR1, IL1B, ARHGEF7, SIRPB2, SLC26A2, OSMR, RRP1B, RFX2, PRSS27, TNRC6A, WDFY3, SAA1, LMAN1, RBM4B, FERMT1, TLR2, NPIPB5, DCTN2, KIF26B, COL1A1, ITGA5, PARVA, BTD, TNNI2, FKRP, KIF5C, MYEOV, SNX7, ZNF44, STEAP4, TRIM69, GPER1, ZFAND3, RPRD2, FPR2, ADA2, ASCL2, ARHGEF15, LY6G5B, TNFRSF19, LZTS1, SLC11A1, ZGLP1, MEMO1, BCOR, ZNF574, CTSL, ZC3HAV1L, PDLIM7, EMG1, PCSK5, AMY1A, IFITM3, RPS28, KIAA1671, DUT, CASTOR2, CYP7B1, IL27RA, SPRR2G, RDH13, RAB25, CECR2, CREB3L2, LSM2, ZKSCAN8, MRFAP1L2, LOC400499, ASS1, MUTYH, DVL2, ZNF394, CAMK2B, GIMAP6, KDM2A, MYO1B, PLIN4, ARPC1B, LOXL1, CAB39, ACKR4, TSSK4, EFEMP2, IL1R1, EEA1, ATP8B4, SLIT3, RSAD2, TMEM47, LMO2, TCTA, ARHGAP29, PLPPR4, ZNF770, VPS37B, DDX43, POSTN, ANKRD23, GNL3L, SPRR2A, MACO1, MYBPC2, RBBP7, TAB3, SPRR1B, CALD1, CDC42BPB, PSMG1, EPB41L4A, TGFA, CMKLR1, CCN4, AQP1, CLIC2, CCDC142, SGPP2, GALNT11, NOP56, MAP4K5, NCS1, THBS1, ENO3, SDHAF2, ERG, IFNGR1, SAV1, YJEFN3, EFNA1, ZNF395, NEMF, IL33, GFOD2, FRRS1, ZNF689, PI16, ADGRA2, PALMD, SCARB2, TOB1, LASP1, FNDC1, HEXIM2, TXN, TTC21A, SNRPD2, TPBG, FUNDC2, RHBDD3, TES, B3GNT9, TENT5B, KIFC2, COL5A2, SNX33, LAIR1, TSNARE1, PXN, PLEC, THBS4, MAP7D2, THNSL2, CD34, PM20D1, ASIC3, ZNF7, CFAP298, RDH16, SHISA8, TRAPPC2L, CLOCK, KIT, FH, ENPEP, SLC10A3, DIXDC1, CHCHD2, SPART, GPR162, HSP90AA1, ACYP1, NUDT15, IFIT5, MXRA5, PKP2, DUSP8, NPIPB11, NAA10, GAS7, C9orf40, MUC21, UCK2, SIAH1, NBR1, ZNF775, WWC1, DOCK1, NKX2-3, THY1, MAGEF1, NPIPA5, GPM6A, TNFRSF1A, JCAD, ACSS3, IL36RN, COL4A2, NTN1, SLC25A5, BFAR, LRIG3, RPS3, HRH1, KCNMB3, KITLG, MID2, CORO1C, RPS6, ASB14, AP4B1, CACNA1A, SESN1, IGF1R, TBC1D2B, STARD8, MED27, IGFBP5, PRKG2, USP42, PRKAB2, RPL6, CDYL2, TMEM272, KCNAB3, POF1B, ZNF155, PROCA1, CSGALNACT1, NUTM2E, SMG9, TGFBI, PPP1R35, SRC, TBC1D15, RECQL5, SERPINB1, CYBRD1, ERN1, IQSEC2, MEGF6, NPIPA7, NNT, SOX15, TIMD4, GPT, SRSF2, RPL27, RPS15A, GRIP1, PDGFB, DNAJC11, UBIAD1, TMEM37, PAPOLG, FUT6, EML1, MTRR, ZSWIM1, SMAD1, SPECC1, RPSA, VLDLR, FBXO42, FGD5, POLR2J3, GPR161, CHRNA6, CDC42BPA, XPC, GOLGA8O, PAPSS1, FGF7, SGPL1, DNAJC4, DAP, GPRC5B, S100A11, B4GALNT2, MRPS7, DPM2, BRD1, ZNF236, EPHB1, OLFML2B, VNN1, FCN1, ADCK1, RTN1, ADCY9, TACC2, PIK3AP1, ITGA1, TSPAN4, UFM1, ATP2B4, DNAJC3, TGFB1I1, SRR, MCM3AP, CCND1, GPR157, SEC61B, LRRC20, MALL, MMADHC, RNF130, FLRT2, ENTREP1, RHCG, RGL1, ACVR1, MPDZ, DPH2, LUM, SPIRE1, SH3BP4, MAFK, TNFSF13, TARBP2, PHF11, PIGR, C5AR1, DNAJB1, SRL, DDX39A, IL9R, PHOSPHO2, CHP1, ID4, NFATC3, MERTK, KIF13B, ITM2B, NPIPA3, ASGR2, SLC39A13, SGF29, MBOAT1, PLAUR, EXOSC7, GNPDA1, PLPP3, MB, CP, MALT1

Column: ALL-78-522-s003.xlsx-summary-gene
Caption: Appendix S3  Click here for additional data file
Genes (92): PRSS27, ADAP1, TENT5B, ITPKC, UBXN6, VPS37B, CLDN7, LMO2, SERINC2, RHCG, CRYM, KIF13B, ANXA11, MYEOV, SCIMP, CST6, TTC9, HBB, SYTL2, RAB25, FUT3, FFAR2, CXCL8, CSTF2T, TMEM40, PMM1, MPHOSPH9, CRCT1, DPY19L2, CAMK2B, OSM, S100A16, LGALS3, TMEM222, GKAP1, AAMP, EGR1, MALL, TP53INP2, GFOD2, APLP2, MAPK3, NOTCH3, ELOVL1, CMPK2, SERPINB1, ECM1, SMAGP, GBP1, CSTB, SDCBP2, NNT, PAQR7, WIPF1, MALT1, HLA-DQB1, MUC21, SLC10A3, CXCL2, SLC35B4, GIPC1, GLTP, BTD, FUT6, SOX15, CLTB, RASGRP1, IRX3, LY6D, ZNF90, CEBPZOS, SCARB1, SDF4, RSAD2, SPRY2, TPD52L1, TACC1, IMPA2, ALDH3B1, RHOD, S100A11, TRIM16, CPLANE2, SPRR1B, DNAJB1, DHCR24, PIK3AP1, CASZ1, SLC16A5, OLR1, LRFN3, IL1B

Column: ALL-78-522-s001.docx-0-Genes
Caption: of study subjects and collection of clinical and laboratory data are shown in Appendix **S1**  Appendix S1  Click here for additional data file
Genes (13): CMYA5, CFD, TNNT3, MB, CILP, PI16, NEB, OGN, DES, THBS4, TNNI2, FLNC, THNSL1
